Gene lists read by software from the paper's tables and supplementary files (Rummagene). Names were converted to human gene symbols, whatever the organism studied; row order is not kept.

Genes (42): XYLT1, LARGE1, UGGT1, GAA, POFUT2, MAN2B1, DPAGT1, GLA, POFUT4, GLCE, POMGNT2, HS2ST1, MAN2A1, PRKCSH, CHST12, HEXA, GLB1, POGLUT1, B4GALT3, RPN1, GALT, UGT1A1, CHSY1, CHPF, IDUA, GUSB, MYORG, MAN1A1, FUCA1, GNS, HYAL1, B3GLCT, NAGLU, STT3A, HPSE, NAGA, SGSH, RPN2, B3GALT6, GNPTAB, UGGT2, STT3B
Column: Table4.XLSX-Sheet1-Supplemental_data_Table_S4_The_glycosylation_related_enzyme_expression_and_their_glycosylation
Caption: Click here for additional data file

Paper: PMC8586412
